Paper: PMC10748205
Gene lists read by software from the paper's tables and supplementary files (Rummagene). Names were converted to human gene symbols, whatever the organism studied; row order is not kept.

Column: viruses-15-02412.nxml--Gene_Symbol
Caption: primer-probe assays (Thermo Fisher Scientific, Waltham, MA, USA). All used assays are listed in **Table 4**  List of predesigned primer/probe pairs used for RT-qPCRIFNB1IFNL2/3HPRT1RPL30CYC1YWHAZATP5B
Genes (134): ACVR1B, ADAR, ADGRF5, ADRB2, AGO2, AGTR1, ANXA4, APLNR, APOM, BANF1, BRAF, BSG, BTN3A2, BTN3A3, BTRC, CACNG1, CAMK2A, CAMP, CAPNS2, CARD9, CAV2, CCT5, CD6, CD7, CEP55, CEP72, CHMP4C, CMKLR1, CMTM6, CRB3, CST4, CUL2, CX3CL1, CXADR, CXCR6, CYBRD1, DDAH2, DDX20, DES, DNAJC14, DNAJC7, DYNLT3, EFNB1, ENTPD2, EPB41L2, EPB41L3, FBXW11, FCGR2A, FCGR2B, FPR1, FTL, FUBP3, FXYD2, FZD7, GATAD2A, GPBAR1, H3C8, H4C1, HAVCR1, HEY1, ICOS, IL1R2, IL27RA, IMPDH1, KIF18A, KIR3DL2, KLHL20, LAIR1, LBH, LGALS8, LITAF, LPAR1, MAG, MMP2, MSI1, MSI2, NAA60, NAB2, NECTIN4, NEUROD2, NPAS4, NUMB, PDK1, PDPN, PIWIL4, PLPPR1, PPP1CC, PRKAR1B, PRKRA, PSMA5, PSME1, PTGER4, PTH1R, RAB43, RAB9A, RBFOX2, RBPMS, RCHY1, RNF5, RPS15A, RTN1, S1PR3, SCN2B, SEMA4D, SH3GLB2, SHARPIN, SLC2A5, SLC38A11, SLC44A5, SLC9B2, SLCO1B1, SLITRK3, SPN, STARD3, STAT5B, STAU2, STUB1, SURF4, SYP, TGIF1, TIGIT, TMEM176B, TNFRSF10A, TNFRSF10B, TOMM34, TRAF1, TREX1, TSG101, TTC1, UBR2, VDAC3, ZAR1L, ZFYVE1, ZMYM6

Column: viruses-15-02412.nxml--Gene_Name
Genes (6): ATP5F1B, CYC1, HPRT1, IFNB1, RPL30, YWHAZ
